Gene lists read by software from the paper's tables and supplementary files (Rummagene). Names were converted to human gene symbols, whatever the organism studied; row order is not kept.

Genes (53): ADGRA3, AHNAK, ALDOC, AOC3, AP2S1, ATM, CD6, CDC25C, CDCA2, CENPE, CLCN7, CLEC5A, DDX6, DPP7, DUSP3, ENPP2, FZD4, GDPD1, HAL, HSH2D, HSPB1, IL1RN, ITGA4, KDM6A, LMNA, LRRC8C, MBP, MEIS1, MGAT5, MYBL1, MYO5C, NEK2, NR4A2, NUDT7, PCNX1, PDE8A, PLCB4, PPIH, PPP1R10, PTOV1, RAB38, RALB, RHOBTB1, SKP2, STOX2, SULT1A1, TIMP2, TTC7A, TTK, YPEL1, YPEL2, ZBTB16, ZRANB3
Column: mmc4.xlsx-Dataset_4-Unnamed_0
Caption: genes were upregulated in R882H cells compared to both EV and DNMT3A-WT expressing cells (**Dataset S4**)  Dataset S4List of genes matched with Hematopoietic Fingerprint Database [19]

Genes (62): ABCC5, ADGRA3, ARIH2, ATM, BCL2, BMP2K, BTRC, CALML4, CASK, CCDC18, CD44, CLCN7, CLEC5A, CNNM2, CYBB, DDX6, ESCO2, FNDC3B, GPR83, GRB10, GSPT2, HBEGF, HIPK2, HSH2D, IFRD2, IRAK3, KDM6A, MSRB3, NAP1L1, NFAT5, PABPC1, PCNX1, PDE8A, PHACTR3, PPM1A, PPM1L, PPP1R10, RANBP2, RAPH1, RGS12, RNGTT, RPL7, RPP30, RYK, SFXN4, SLC16A1, SLC16A10, SLC16A9, SLC22A4, SLC35D1, SLC43A1, SPRED1, TCF12, THOC1, TNFSF13B, TTC8, VTI1A, WDR1, WDR62, XPO7, ZBTB16, ZRANB3
Column: mmc4.xlsx-Dataset_4-Unnamed_4
Caption: genes were upregulated in R882H cells compared to both EV and DNMT3A-WT expressing cells (**Dataset S4**)  Dataset S4List of genes matched with Hematopoietic Fingerprint Database [19]

Genes (2021): A1BG, A2M, AACS, AAMDC, ABCB6, ABCB9, ABCC5, ABCF2, ABHD12, ABHD17B, ABLIM1, ABLIM3, ABTB3, ACAA2, ACACB, ACAD8, ACADSB, ACADVL, ACAP1, ACOT12, ACOT13, ACOT7, ACOT9, ACOX2, ACOX3, ACSM3, ACTA1, ACTG1, ACTMAP, ACTN4, ACTR1A, ACTR6, ACYP1, ADA, ADAMTS6, ADAMTS9, ADD3, ADGRA3, ADGRL1, ADISSP, ADM5, ADPRS, AFF3, AFG1L, AFG2B, AGAP1, AGER, AGO1, AGO4, AGPAT3, AGRN, AHI1, AHNAK, AIF1, AIG1, AK2, AKAP10, AKAP13, AKAP8, AKAP8L, AKIP1, AKR1A1, AKR1C1, AKT2, AKTIP, ALAS1, ALCAM, ALDH6A1, ALDOC, ALKBH6, ALOX5AP, AMD1, AMMECR1, AMT, ANAPC5, ANG, ANK2, ANKDD1A, ANKIB1, ANKRD10, ANKRD13D, ANKRD16, ANKRD22, ANKRD27, ANKRD28, ANKRD36, ANKRD36B, ANKRD44, ANKRD55, ANKRD9, ANLN, ANO7, ANP32E, ANXA11, ANXA2, ANXA2R, ANXA7, AOC3, AP1M1, AP1S1, AP1S2, AP2S1, AP4B1, APAF1, APBB2, APEH, APLP1, APLP2, APOBEC3C, APOBEC3G, APOC1, APOL2, APOM, APOO, APP, ARG1, ARG2, ARHGAP15, ARHGAP17, ARHGAP18, ARHGAP25, ARHGAP33, ARHGDIB, ARHGEF2, ARHGEF3, ARID5B, ARK2C, ARK2N, ARL6, ARL6IP5, ARMC9, ARPC5L, ARRB1, ART3, ASCL1, ASMTL, ASPM, ASXL1, ATAD3B, ATF7IP, ATG4B, ATL3, ATM, ATP1B1, ATP2B3, ATP2B4, ATP5F1D, ATP5ME, ATP5PF, ATP6AP2, ATP6V1A, ATP6V1B2, ATP7B, ATP8B3, ATXN1, ATXN2L, ATXN3, ATXN7, ATXN7L1, AURKA, AURKB, AZU1, B3GALNT2, B3GNT2, B3GNT7, BABAM1, BAG3, BAHCC1, BAIAP2L1, BARD1, BARX1, BAX, BAZ1B, BAZ2A, BBS12, BCAT2, BCL11A, BCL2L12, BCL3, BCOR, BEX1, BEX4, BICD1, BICD2, BICDL1, BIK, BIN1, BIRC5, BLM, BLOC1S3, BLTP1, BLVRA, BLVRB, BMP8B, BMPR1B, BPGM, BPNT1, BPTF, BRICD5, BRIP1, BROX, BRWD1, BST2, BTD, BTN3A3, BUB1, C11orf96, C12orf60, C12orf75, C16orf95, C17orf67, C17orf75, C18orf54, C19orf12, C19orf73, C1QTNF12, C1QTNF7, C1R, C1orf105, C1orf159, C1orf226, C2orf76, C3orf62, C5orf34, C6orf120, C6orf163, C6orf52, CA11, CAB39L, CABYR, CACNA1E, CALM3, CALML4, CAMK2D, CAMK2G, CAMLG, CAMSAP1, CAMSAP3, CAMTA1, CAPNS1, CAPRIN1, CAPRIN2, CARD19, CARM1, CASK, CAST, CAT, CBFA2T2, CBL, CBR4, CBX3, CCAR1, CCDC106, CCDC183, CCDC28B, CCDC71L, CCDC88A, CCL13, CCL18, CCL23, CCM2, CCM2L, CCNA1, CCNA2, CCNB1, CCND3, CCNE1, CCNF, CCNL1, CCNT2, CCZ1B, CD163L1, CD19, CD24, CD44, CD47, CD53, CD6, CD70, CD74, CD82, CD84, CD9, CD93, CD99, CDA, CDC20, CDC25A, CDC25B, CDC25C, CDC45, CDC7, CDCA2, CDCA3, CDCA4, CDCA7, CDCA8, CDH11, CDH18, CDH6, CDK1, CDK18, CDK19, CDK5, CDKN2C, CDKN2D, CDKN3, CDON, CDS2, CDT1, CEACAM1, CEACAM6, CEBPA, CEL, CELSR2, CENPA, CENPB, CENPE, CENPF, CENPW, CEP152, CEP170, CEP55, CEP68, CEP70, CEP89, CFAP119, CFAP251, CFAP263, CFAP53, CFD, CGNL1, CHD8, CHD9, CHERP, CHMP2A, CHST11, CHST12, CHST14, CHTF18, CIB1, CIB2, CIB3, CIITA, CILP2, CISH, CKS2, CLASP1, CLASRP, CLCN7, CLEC11A, CLEC12A, CLEC12B, CLEC2B, CLEC2D, CLEC5A, CLIP2, CLP1, CLPB, CLRN1, CLTA, CLTCL1, CLYBL, CMC2, CMTM1, CNDP2, CNEP1R1, CNIH4, CNOT12, CNOT2, CNOT4, CNOT8, CNOT9, CNTRL, CNTROB, COA5, COL14A1, COL1A1, COL27A1, COL2A1, COL9A3, COLGALT1, COLQ, COMMD3, COMTD1, COPG2, COPS9, COQ2, COQ4, CORIN, CORO1C, CORO2A, COTL1, COX16, COX5B, COX6A1, COX6B1, CPM, CPNE3, CPT2, CRACDL, CRAT, CRCP, CRLF3, CRYL1, CRYZ, CRYZL1, CSE1L, CSGALNACT1, CSN3, CSNK1A1, CSNK1G1, CSRP2, CST3, CST7, CSTF3, CTCF, CTNNA2, CTPS2, CTSA, CTSC, CTSG, CTSK, CTSV, CTSZ, CUL7, CUX2, CWC27, CXorf38, CXorf65, CYB5D2, CYP19A1, CYP1A1, CYP27B1, CYP3A5, CYRIA, CYSLTR1, CYTH2, CYTH4, D2HGDH, DAAM1, DACT3, DAGLB, DAP3, DBI, DBP, DCAF1, DCAF13, DCAF16, DCAF7, DCBLD2, DCLRE1B, DCP2, DDA1, DDAH2, DDB2, DDN, DDR2, DDRGK1, DDX11, DDX24, DDX39A, DDX3Y, DDX47, DDX6, DENND1B, DENND2C, DENND3, DEPDC1, DEPTOR, DESI2, DHCR7, DHRS1, DHRS11, DHRS9, DHX30, DIP2A, DIPK1A, DIRAS1, DLGAP4, DLGAP5, DLL3, DNA2, DNAAF3, DNAAF5, DNAAF9, DNAJA4, DNAJB6, DNAJC1, DNHD1, DNMBP, DNMT3A, DNMT3B, DNPEP, DOCK4, DOCK5, DOCK9, DOK4, DOK6, DOT1L, DPCD, DPF1, DPM3, DPP7, DPYD, DPYSL2, DRAP1, DTYMK, DUSP3, DYNC2LI1, DYNLT2B, DYNLT3, DYSF, DZIP1, DZIP3, E2F8, EAF2, ECH1, ECI2, ECM1, EED, EEF2K, EEIG2, EFCAB11, EFCAB3, EFHD2, EGFL7, EGFR, EGR1, EHBP1L1, EID2, EID2B, EID3, EIF1AD, EIF1AX, EIF2AK1, EIF2S3, EIF3B, EIF4A1, EIF4E3, EIF4H, EIF5, EIF5B, ELAC1, ELANE, ELAVL4, ELF2, ELL, ELP2, EMC9, EME1, EML1, EML3, EMP3, ENDOG, ENPP2, ENTPD1, ENTPD5, ENTR1, EPB41L1, EPG5, EPHA1, EPHB6, ERBB3, ERCC1, ERCC2, ERCC8, ERMARD, ERMN, ERO1A, ERP27, ESPL1, ETFB, ETFDH, ETNK1, ETS2, ETV4, EXD3, EXOC3, EXOSC7, EXPH5, EXT1, EXT2, EYA3, EZH2, F8, FABP4, FABP6, FADS3, FAHD2A, FAIM2, FAM117B, FAM120A, FAM120B, FAM133A, FAM135B, FAM13A, FAM193B, FAM219A, FAM228A, FAM32A, FAN1, FANCA, FANCB, FANCM, FAR2, FARP2, FASTKD1, FBF1, FBN1, FBXL12, FBXL20, FBXO22, FBXO41, FBXO43, FBXO46, FCER1G, FCHO2, FCHSD2, FDFT1, FDXACB1, FERMT2, FES, FGD1, FGD6, FGF18, FHIP2A, FHOD1, FIG4, FKBP11, FKBP15, FKBP8, FLNB, FMNL2, FNBP1, FNBP4, FOSL1, FOXH1, FRY, FRYL, FUBP1, FUCA1, FUNDC1, FUS, FUT7, FYRD1, FZD4, FZD7, G6PD, GABBR1, GADD45A, GADD45B, GALM, GALNT2, GANC, GAS2L1, GAS2L3, GATA2, GATAD2A, GBP2, GBP5, GCA, GCLM, GCNA, GCNT2, GDAP2, GDF11, GDPD1, GEMIN7, GEMIN8, GEN1, GET1, GGA2, GGNBP2, GHRHR, GINS1, GK, GK3, GLCCI1, GLG1, GLI1, GLMN, GLRX, GM2A, GMFG, GNA11, GNA15, GNAI2, GNAL, GNB5, GNG7, GOLT1B, GOSR2, GPCPD1, GPM6B, GPR52, GPR65, GPRC5B, GPSM2, GPT2, GRAMD1A, GRIN2D, GRK4, GRK5, GSDMB, GSE1, GSN, GSPT1, GSTA4, GSTP1, GSTZ1, GTF3C4, GTSE1, GUCA1B, GUSB, GYS1, H1-2, H1-3, H1-4, H2AC14, H2AC17, H2AC4, H2AC6, H2AJ, H2BC12, H2BC14, H2BC3, H2BC5, H2BC9, H3C10, H4C11, HACD4, HADH, HAL, HAUS8, HBEGF, HCCS, HCFC1R1, HCN3, HDAC11, HDAC4, HDAC9, HDGF, HDHD3, HDIP1, HECTD3, HECTD4, HELB, HERC2, HERC4, HEXD, HEXIM2, HGSNAT, HIBADH, HILPDA, HIP1R, HJURP, HLA-DMA, HLA-DMB, HLA-DOB, HLA-DPA1, HLA-DPB1, HLA-DRA, HMBOX1, HMG20B, HMGB1, HMGB3, HMGN5, HMGXB4, HMMR, HNRNPA1, HNRNPA2B1, HNRNPC, HNRNPD, HNRNPDL, HNRNPL, HNRNPU, HNRNPUL1, HOXA13, HPCAL4, HPS4, HSD17B8, HSH2D, HSPA14, HSPB1, HTATIP2, HYAL3, HYKK, ID2, IER2, IFFO1, IFFO2, IFI16, IFI6, IFIT1, IFIT5, IFITM10, IFT122, IFT22, IFT43, IFT54, IFT57, IGF1, IGF2BP2, IGF2BP3, IGFBP2, IGFBP4, IGLL1, IGSF3, IGSF8, IL11RA, IL12RB2, IL17RD, IL1RN, IL31RA, ILF3, ING5, INKA2, INO80D, INPP5D, INPP5E, INPP5K, INSIG1, INTS10, INTS13, INTS2, IPO13, IQCE, IQCK, IQGAP3, IRAG2, IREB2, IRF3, IRF8, IRGQ, IRS1, ISYNA1, ITGA4, ITGA5, ITGA6, ITGAL, ITGB1BP2, ITPKC, ITPR1, IZUMO1, JAK2, JAM2, JARID2, JKAMP, JMJD1C, JPT1, JRK, JUP, KANK2, KANK4, KAT2A, KATNAL1, KAZALD1, KBTBD3, KCNIP3, KCNJ9, KCNMB1, KCNMB4, KCNN2, KCNN4, KCTD5, KDELR1, KDM2A, KDM4C, KDM4D, KDM6A, KHDC4, KIAA1143, KIAA1958, KICS2, KIDINS220, KIF14, KIF18A, KIF18B, KIF1C, KIF20A, KIF23, KIF2C, KIF3C, KIF5C, KIFC1, KIT, KLF10, KLF7, KLHDC1, KLHDC8B, KLHL15, KLHL17, KLHL22, KLHL36, KLHL42, KLHL6, KLHL7, KLRF1, KMT5C, KNL1, KNTC1, KPNA1, KPNA2, KPTN, KREMEN2, KRT10, KRT80, KYAT1, L3MBTL1, LAMP5, LAMTOR2, LARP1B, LAT2, LBH, LCOR, LCORL, LCP1, LCP2, LDAF1, LDB1, LDLR, LENG8, LEPR, LETM2, LGALS1, LGALS12, LGALS4, LHX4, LIG1, LIMA1, LIMK1, LIN37, LIN7B, LINS1, LITAF, LMBR1L, LMF1, LMLN, LMNA, LMNB1, LMO2, LMTK3, LNP1, LPAR1, LPAR2, LPCAT4, LRATD2, LRCH4, LRIF1, LRP3, LRP8, LRRC34, LRRC37A3, LRRC39, LRRC45, LRRC8C, LRRFIP1, LRRFIP2, LSM4, LSMEM1, LSS, LTBP1, LTBP4, LTO1, LUC7L3, LY96, LYRM9, LYST, LYZ, LZTR1, LZTS2, LZTS3, MACF1, MAFF, MAGEA12, MAGEA3, MAGEA6, MAGED2, MAGEE1, MAGEH1, MAMLD1, MAN1C1, MAP2K3, MAP2K5, MAP2K6, MAP3K2, MAP4, MAP6D1, MAP7, MAPK1, MAPK14, MAPK8, MAPK8IP3, MAPRE2, MAPRE3, MAPT, MARCHF6, MARK4, MAST4, MATCAP1, MATCAP2, MAVS, MBD2, MBD5, MBNL1, MBNL2, MBOAT7, MBP, MBTPS2, MCF2, MCF2L, MCM6, MCM9, MCTP2, MCTS1, MCU, MDGA1, MED12, MED13L, MED14, MED17, MED18, MED25, MED26, MEF2C, MEF2D, MEIS1, METTL22, MEX3C, MFN1, MFSD2A, MGAM, MGAT5, MIB1, MIB2, MICAL1, MICALL2, MICB, MICOS10, MID1, MID1IP1, MIDEAS, MIDN, MIGA2, MIS18A, MKI67, MKNK2, MLLT3, MLLT6, MMD, MMRN2, MNDA, MNS1, MORC2, MPND, MPO, MPP1, MPZL1, MRC2, MRGBP, MRPL30, MRPL36, MRPL50, MRPS15, MRPS21, MRPS6, MS4A6A, MSH5, MSI2, MSL1, MSL3, MSS51, MT1F, MT1G, MT1H, MT1HL1, MT1X, MT2A, MTF2, MTFMT, MTLN, MTM1, MTMR11, MTRF1, MTUS2, MTX3, MUC1, MUC19, MVB12A, MX2, MXD3, MYBL1, MYCBP2, MYH10, MYH3, MYO1G, MYO5C, MYO9B, MYOF, MYRFL, NAA15, NAA38, NAB2, NACA, NADSYN1, NAIP, NASP, NAV2, NAV3, NBEAL2, NCAM1, NCAPG, NCAPH, NCKAP1L, NCOA4, NDST1, NDUFA1, NDUFA13, NDUFA2, NDUFA3, NDUFB8, NDUFV3, NECTIN1, NEDD4L, NEK2, NEO1, NEURL1B, NEUROD2, NEXN, NF1, NF2, NFAT5, NFATC1, NFATC3, NFKBID, NFS1, NFX1, NGEF, NGLY1, NHLH2, NHLRC3, NHSL1, NHSL3, NKTR, NLGN2, NLRP7, NME7, NMRK1, NMT1, NMT2, NOC2L, NOD1, NOSIP, NPHP3, NPIPB15, NPRL3, NR1H3, NR2C1, NR2F2, NR2F6, NR4A2, NREP, NRG2, NRROS, NRTN, NSD2, NSFL1C, NSUN6, NT5M, NTAN1, NTN5, NUB1, NUCB1, NUCB2, NUCKS1, NUCLEOLIN, NUDT1, NUDT16, NUDT16L1, NUDT21, NUDT7, NUF2, NXF3, NXPE3, OCEL1, ODF2L, OFD1, OGA, OGFOD2, OGFOD3, OLFML2A, ORC6, OSBPL2, OST4, OXR1, OXSM, OXTR, P2RX1, P3H1, PABIR3, PAFAH1B2, PALS1, PAN2, PANK2, PAPOLG, PARD6B, PARPBP, PASK, PAX5, PBLD, PBX4, PCBP2, PCF11, PCGF5, PCNX1, PCOLCE, PCTP, PDCD2L, PDCD5, PDCD6, PDE4D, PDE8A, PDGFC, PDHA1, PDK3, PDXDC1, PDZD8, PEAK1, PEX1, PEX7, PFKFB2, PFKFB4, PFKM, PFN2, PGLS, PGM2L1, PGPEP1, PHACTR1, PHC3, PHF1, PHF13, PHF21A, PHF8, PHKA2, PHLDB3, PHLPP2, PHTF1, PIDD1, PIEZO1, PIF1, PIGV, PIK3C2B, PIK3R1, PIK3R3, PIMREG, PIN1, PINK1, PIP5K1A, PIR, PITHD1, PIWIL4, PJVK, PKP4, PLA2G15, PLA2G6, PLAAT2, PLAAT4, PLAC8, PLCB4, PLCXD1, PLCXD2, PLEKHA8, PLEKHB2, PLEKHH1, PLEKHM3, PLIN3, PLK1, PLPPR3, PNISR, PNKP, PNN, PNPLA6, POFUT4, POGZ, POLD1, POLK, POLQ, POLR2H, POMT1, POMT2, PON2, POP4, POU2F1, PPA2, PPARA, PPARGC1B, PPBP, PPFIA3, PPFIA4, PPIG, PPIH, PPM1B, PPP1R10, PPP1R14C, PPP1R18, PPP1R2, PPP1R9A, PPP2R3B, PPP2R5D, PPP3CB, PPP3R1, PPP6R1, PRC1, PRDM10, PRDX1, PRDX2, PRDX4, PREX1, PRG2, PRKAB2, PRKACB, PRKAR2B, PRKCI, PRKD2, PRKX, PRMT2, PRMT2IP, PROCA1, PRORP, PROSER3, PRPS2, PRR12, PRTN3, PSD2, PSENEN, PSG9, PSMB1, PSMB2, PSMB9, PSMG4, PSPC1, PSRC1, PTAR1, PTBP2, PTCH1, PTEN, PTK2B, PTOV1, PTPA, PTPN18, PTPRE, PTPRF, PTPRH, PTPRN2, PTPRO, PTTG1, PURB, PXK, QKI, QPRT, QSOX1, QTMAN, R3HDM1, RAB11FIP3, RAB11FIP4, RAB14, RAB27A, RAB27B, RAB30, RAB31, RAB38, RAB3A, RAB3B, RAB3GAP1, RAB7B, RAB8A, RABAC1, RABEP2, RABGAP1L, RACGAP1, RAD23B, RAD54L, RALA, RALB, RALBP1, RALGAPA2, RALGPS1, RALGPS2, RANGRF, RASA4, RASEF, RASGRP2, RASIP1, RASSF4, RBBP6, RBM25, RBM26, RBM33, RBM39, RBM4, RBM43, RBM5, RBMX2, RBPJ, RCAN1, RCAN3, RCSD1, RDH13, RDM1, RECK, RECQL, REEP4, REL, REM2, RFC2, RGL2, RGS18, RGS9, RHBDL1, RHOBTB1, RHOC, RHOG, RHOXF1, RHPN2, RIBC2, RIC1, RIDA, RIMS3, RIN3, RIT1, RNASE2, RNASE3, RNASEH2B, RNASET2, RNF103, RNF144A, RNF144B, RNF169, RNF175, RNF19A, RNF213, RNF44, RNFT2, ROCK2, ROGDI, ROPN1L, RORB, RPA3, RPAP2, RPGR, RPL13, RPL18, RPL27A, RPL38, RPLP2, RPRD1A, RPS15A, RPS27L, RPS6, RPS6KA2, RPS6KA3, RRAGD, RRBP1, RRM2, RRM2B, RRP1B, RSBN1, RSKR, RSRC2, RSRP1, RTN2, RTN4IP1, RTN4R, RTTN, RUBCN, RUBCNL, RUFY2, RUFY3, RUSF1, RUVBL2, RXRB, RYR2, S100A4, S100A8, S100A9, S100PBP, SAMD4B, SAMD8, SAMD9, SAMD9L, SAP30L, SAR1A, SAR1B, SASH1, SAT1, SATB1, SATB2, SAXO5, SBNO1, SCAF4, SCAI, SCAMP1, SCG5, SCML1, SCML2, SCPEP1, SCRN2, SDHA, SDHAF1, SEC14L2, SEC14L3, SEC31B, SEC61A2, SECISBP2L, SEL1L3, SELENOM, SELENON, SELENOO, SELENOW, SEMA3G, SEMA4D, SENP3, SEPHS1, SERPINB2, SERPINI2, SERTAD3, SESN1, SESN3, SESTD1, SETD4, SETD5, SEZ6L2, SF3B1, SFMBT2, SFPQ, SFXN3, SGO2, SH2B2, SH2D3A, SH2D3C, SH3BGR, SH3KBP1, SHC1, SHISA2, SHKBP1, SHQ1, SHROOM2, SIAH1, SIPA1L3, SIRAL2, SIX5, SKA2, SKIC8, SKP2, SLA, SLAIN1, SLC12A5, SLC12A6, SLC15A2, SLC17A9, SLC22A13, SLC22A5, SLC25A1, SLC25A20, SLC25A23, SLC25A27, SLC25A28, SLC25A30, SLC25A35, SLC27A1, SLC27A5, SLC28A3, SLC29A4, SLC35A2, SLC35E1, SLC35F5, SLC38A9, SLC39A1, SLC39A10, SLC39A3, SLC44A2, SLC4A11, SLC4A7, SLC6A6, SLCO1A2, SLFN12, SLX4, SMAD3, SMAD5, SMARCA2, SMC1A, SMC4, SMCO4, SMIM19, SMIM7, SMS, SMTN, SMURF1, SNAI3, SNN, SNRNP200, SNRNP48, SNRNP70, SNRPA, SNRPA1, SNRPD2, SNRPD3, SNRPF, SNTA1, SNTB2, SNX10, SNX21, SNX5, SNX9, SOD1, SOS1, SOWAHC, SOX12, SPA17, SPACA9, SPACDR, SPAG4, SPAG5, SPAG6, SPAG9, SPATA2, SPATA20, SPATA6, SPC25, SPIN4, SPP1, SPTBN1, SPTSSA, SQSTM1, SRA1, SRD5A1, SREBF1, SRGAP2, SRGAP3, SRPX, SRRM2, SRRT, SRSF11, SRSF3, SRSF5, SRXN1, SSB, SSBP2, SSH1, SSH2, SSH3, SSUH2, ST3GAL5, ST8SIA4, STARD9, STAT1, STK17B, STK35, STK4, STMN1, STN1, STOX2, STRADB, STUB1, SUCNR1, SUDS3, SUGP2, SULT1A1, SULT1A2, SUN1, SUN2, SYAP1, SYCP2L, SYF2, SYK, SYMPK, SYN1, SYN2, SYNCRIP, SYNE1, SYNGR3, SYPL2, SYT17, SZT2, TAB3, TACC3, TAF15, TAF9B, TAGLN, TALDO1, TAMM41, TANC1, TAOK3, TAP2, TARP, TASL, TBC1D1, TBC1D10C, TBC1D16, TBC1D2B, TBC1D5, TBL1X, TCEA2, TCEAL8, TCEANC2, TCF4, TCIRG1, TCP10L, TDO2, TDRKH, TENT4A, TENT5A, TET1, TEX19, TFB1M, TFB2M, TFDP2, TFPT, TFRC, TGFB1, TGFBR2, TGM5, THAP2, THAP4, THBS4, THOC2, THSD7A, TIGD7, TIMM23, TIMP2, TIPE1, TJP3, TKFC, TLE6, TLN2, TMC4, TMC8, TMED4, TMEM106B, TMEM106C, TMEM107, TMEM131L, TMEM134, TMEM143, TMEM156, TMEM160, TMEM170B, TMEM178A, TMEM187, TMEM219, TMEM248, TMEM256, TMEM266, TMEM38A, TMEM52, TMEM53, TMEM65, TMEM71, TMEM72, TMEM86B, TMEM87A, TMEM87B, TMEM8B, TMEM97, TMF1, TMLHE, TMPO, TMSB10, TMSB4X, TMT1A, TNFAIP2, TNIP1, TNNT1, TNPO1, TNPO2, TNRC18, TOP2A, TOP6BL, TOR1AIP2, TP53INP2, TPCN2, TPI1, TPK1, TPM2, TPM3, TPM4, TPST1, TPX2, TRA2A, TRAF5, TRAFD1, TRAPPC10, TRAPPC12, TRAPPC2, TRAPPC5, TRAPPC6A, TRIM11, TRIM13, TRIM14, TRIM22, TRIM24, TRIM3, TRIM37, TRIM41, TRIM66, TRIM69, TRIM73, TRIP10, TROAP, TRPT1, TSC22D4, TSEN34, TSHZ1, TSLIG2, TSLIG3C, TSPAN13, TSPAN18, TSPAN33, TSPAN7, TST, TTBK2, TTC7A, TTF2, TTK, TTLL3, TTLL5, TUB, TUBB, TUBB2A, TUBB3, TUBB4A, TUBB4B, TUBGCP3, TUBGCP6, TUFT1, TUG1, TULP3, TXNIP, UACA, UBA6, UBAP1L, UBE2C, UBE2D3, UBE2H, UBE2I, UBE2J1, UBE2N, UBE2S, UBE3B, UBL5, UBN1, UBR2, UBTD1, UBXN11, UGT8, UHRF1, UNC13A, UPF1, UPF3A, UQCC1, UQCR10, UQCR11, UQCRFS1, UROD, USF2, USP20, USP30, USP32, USP33, USP44, USP45, USP48, USP54, USP9X, UTY, UVSSA, VAMP1, VAMP8, VANGL1, VARS2, VASP, VAT1, VAT1L, VCPIP1, VKORC1, VPREB1, VPS13A, VPS13C, VPS26B, VRK3, VSIG10L, VTI1A, VWA5B1, WASF2, WDFY2, WDR19, WDR26, WDR27, WDR37, WDR54, WDR59, WDR90, WDR91, WDTC1, WFDC1, WFDC9, WHAMM, WIPF1, WIPI2, WRAP53, WWC3, WWOX, WWP1, XAF1, XK, XPNPEP3, XPO1, YIF1A, YIF1B, YOD1, YPEL1, YPEL2, YPEL5, ZBTB16, ZBTB20, ZBTB38, ZBTB43, ZBTB44, ZBTB7A, ZBTB7B, ZC3H12A, ZC3H12D, ZC3H4, ZC3H6, ZCCHC24, ZDBF2, ZDHHC2, ZEB2, ZFC3H1, ZFP36, ZFP69, ZFTRAF1, ZFX, ZKSCAN3, ZMAT3, ZMYM2, ZMYM6, ZMYND12, ZMYND15, ZMYND8, ZNF107, ZNF138, ZNF155, ZNF174, ZNF18, ZNF189, ZNF207, ZNF211, ZNF222, ZNF224, ZNF225, ZNF226, ZNF23, ZNF234, ZNF273, ZNF274, ZNF280C, ZNF296, ZNF302, ZNF304, ZNF341, ZNF416, ZNF419, ZNF420, ZNF449, ZNF451, ZNF468, ZNF493, ZNF506, ZNF507, ZNF519, ZNF548, ZNF550, ZNF555, ZNF565, ZNF567, ZNF569, ZNF57, ZNF570, ZNF571, ZNF574, ZNF577, ZNF580, ZNF584, ZNF585B, ZNF596, ZNF606, ZNF618, ZNF652, ZNF654, ZNF684, ZNF749, ZNF766, ZNF77, ZNF776, ZNF789, ZNF805, ZNF83, ZNF836, ZNF846, ZNF850, ZNF875, ZNF92, ZNF93, ZRANB3, ZRSR2, ZSCAN16, ZSCAN5A, ZSWIM6, ZYG11B
Column: mmc1.xlsx-Dataset_1-Unnamed_0
Caption: (>1.5-fold) in either R882C- or R882H-expressing cells compared to EV and WT cells, respectively (**Dataset S1**)  Dataset S1List of upregulated genes (>1.5-fold) in either R882C or R882H compared to EV and DNMT3A-WT, respectively

Genes (489): ACACB, ACOT7, ACOX3, ADGRA3, ADISSP, ADM5, ADPRS, AFF3, AFG1L, AGAP1, AGO1, AGO4, AIG1, AK2, AKAP10, AKAP8L, AKT2, AMT, ANAPC5, ANKRD16, ANKRD28, ANKRD36, ANKRD36B, ANKRD55, ANO7, APLP2, ARHGAP15, ARHGAP33, ARPC5L, ART3, ASXL1, ATG4B, ATM, ATP8B3, ATXN1, ATXN2L, ATXN3, ATXN7, AZU1, B3GALNT2, BARX1, BCOR, BEX1, BMP8B, BUB1, C12orf75, C2orf15, C3orf62, C6orf163, CABYR, CACNA1E, CAMK2G, CAMSAP1, CAPRIN2, CBR4, CBX3, CCAR1, CCDC183, CCZ1B, CD24, CD44, CDC25A, CDC45, CDC7, CDCA7, CEACAM6, CEL, CFAP263, CHD9, CHERP, CHST12, CHTF18, CIITA, CKMT1A, CLASP1, CLASRP, CLCN7, CLEC12A, CLEC5A, CNIH4, CNOT2, CNTRL, COL27A1, COLGALT1, COMMD3, COPG2, COX5B, CRACDL, CSE1L, CSNK1A1, CST7, CTCF, CTSG, CUX2, CXorf65, CYP27B1, CYP3A5, CYTH2, D2HGDH, DCAF1, DCAF13, DCAF7, DDAH2, DDX11, DDX39A, DDX6, DEPTOR, DHRS11, DHRS9, DNAAF5, DNAJB6, DNMT3A, DOT1L, DTYMK, EAF2, EED, EFCAB3, EID3, EIF1AX, EIF3B, EIF4A1, EIF5B, ELANE, ELP2, ENTR1, ERMARD, ERP27, EXPH5, FAHD2A, FAM117B, FAM193B, FAN1, FANCA, FANCB, FASTKD1, FBXL20, FBXO22, FBXO41, FBXO43, FBXO46, FHIP2A, FKBP11, FMNL2, FNBP1, FNBP4, FUS, GABBR1, GALNT2, GATAD2A, GCA, GCNA, GEMIN8, GEN1, GGNBP2, GNA11, GPR52, GPT2, GRIN2D, GSDMB, GSE1, GSPT1, GTF3C4, GYS1, H2BC5, H2BC9, H4C11, HECTD4, HELB, HERC2, HERC4, HGSNAT, HLA-DOB, HMBOX1, HNRNPA1, HNRNPA2B1, HNRNPDL, HNRNPL, HSD17B8, HSH2D, IFT57, IGF1, IGF2BP2, IGFBP2, IL31RA, ILF3, ING5, INO80D, INPP5D, INPP5E, INTS10, IQGAP3, IRAG2, IREB2, ITGB1BP2, ITPR1, JAK2, JMJD1C, KCNN2, KDM4C, KDM6A, KHDC4, KICS2, KIF23, KIF5C, KLHL15, KLHL22, L3MBTL1, LAMP5, LARP1B, LENG8, LGALS12, LIG1, LINS1, LMF1, LMLN, LMO2, LRP3, LRP8, LRRC37A3, LRRFIP1, LYST, MACF1, MAP2K5, MATCAP1, MAVS, MBNL1, MBNL2, MCF2L, MCM9, MED13L, MED17, MED18, MED26, METTL22, MICAL1, MICALL2, MNDA, MNS1, MORC2, MPO, MRPS15, MSL3, MT1F, MT1G, MT1H, MT1HL1, MT1X, MT2A, MTUS2, MTX3, MUC19, MYH3, MYO1G, NAA15, NACA, NADSYN1, NAIP, NASP, NFATC3, NFX1, NGEF, NHLRC3, NHSL1, NKTR, NOC2L, NPHP3, NPIPB15, NR2F2, NREP, NRROS, NRTN, NSUN6, NUCB2, NUCKS1, NUCLEOLIN, NXF3, OFD1, OGA, OGFOD3, OXTR, P2RX1, PANK2, PARPBP, PBLD, PCBP2, PCF11, PCNX1, PDCD6, PDE4D, PDE8A, PDHA1, PDZD8, PGLS, PHF21A, PHKA2, PIEZO1, PIGV, PJVK, PKP4, PLCXD1, PNN, POFUT4, POGZ, POLK, POLQ, POU2F1, PPA2, PPARGC1B, PPIG, PPP1R10, PPP1R2, PPP2R3B, PRDX2, PRKX, PRTN3, PSMB1, PSPC1, PTAR1, PTBP2, PTPN18, R3HDM1, RAB11FIP3, RAB3GAP1, RABEP2, RASGRP2, RBBP6, RBM25, RBM33, RBM39, RBM4, RBM43, RBM5, RDH13, REEP4, RGPD3, RGS18, RHBDL1, RNASE2, RNASE3, RNASEH2B, RNF169, ROGDI, RPGR, RPL13, RPL27A, RPLP2, RPRD1A, RPS15A, RRP1B, RSKR, RUFY3, RUVBL2, SAMD4B, SATB1, SBNO1, SCAF4, SEC31B, SERPINI2, SETD4, SFPQ, SH3KBP1, SIAH1, SLC15A2, SLC17A9, SLC25A28, SLC35F5, SLC38A9, SLC39A3, SLC4A11, SMAD3, SNRNP200, SNRPA1, SNRPF, SNRPN, SOWAHC, SOX12, SPAG9, SPTBN1, SREBF1, SRGAP2, SRGAP3, SRPX, SRRM2, SRRT, SRSF3, SRSF5, SSB, SSH3, STARD9, STK35, STK4, STUB1, SUGP2, SYK, SYMPK, SYNCRIP, SYNGR3, SZT2, TAF15, TAF9B, TAGLN, TAMM41, TANC1, TAP2, TARP, TASL, TBC1D2B, TBL1X, TCEA2, TENT5A, TET1, TGM5, THAP4, THBS4, THOC2, TLN2, TMC8, TMEM143, TMEM72, TMEM86B, TMEM87A, TMEM87B, TMF1, TMPO, TNPO1, TNPO2, TOP2A, TOP6BL, TPCN2, TPI1, TPM2, TPM3, TRA2A, TRAPPC10, TRAPPC2, TRIM11, TRIM13, TRIM14, TRIM22, TRIM66, TTF2, TTLL3, TTLL5, TUBGCP6, UBE2D3, UBE2I, UBN1, UBR2, USP54, USP9X, UVSSA, VARS2, VPS13C, WDR90, WFDC1, WIPF1, WRAP53, WWOX, XAF1, XPNPEP3, XPO1, ZBTB16, ZBTB20, ZC3H12D, ZC3H4, ZFP69, ZFTRAF1, ZMYM2, ZMYND8, ZNF189, ZNF207, ZNF226, ZNF23, ZNF280C, ZNF296, ZNF468, ZNF507, ZNF519, ZNF548, ZNF555, ZNF565, ZNF574, ZNF596, ZNF618, ZNF805, ZNF83, ZNF875, ZRANB3, ZRSR2
Column: mmc3.xlsx-Dataset_3-List_of_upregulated_1_5_fold_and_downregulated_0_6_fold_genes_in_R882H_cells_compared_to_both_EV_and_DNMT3A-expressing_U937_cells
Caption: (upregulated 580 genes and downregulated 591 genes) compared to both EV and WT-expressing cells (**Dataset S3**)  Dataset S3List of upregulated (>1.5-fold) and downregulated (<0.6-fold) genes in R882H cells compared to both EV and DNMT3A-expressing U937 cells

Genes (559): ABHD12, ABHD2, ABHD6, ACBD3, ACTR5, ADAM10, ADAM22, ADAM9, ADAMDEC1, ADGRE1, ADH5, ADM, ADRB1, AGA, AGAP3, AGPAT1, AKIRIN2, AKR7A2, ALKBH7, ANKH, ANXA1, APH1A, ARAP2, ARF4, ARFGEF3, ARHGAP24, ARIH2, ARL3, ARLN, ARNT, ASAH1, ASXL2, ATF2, ATP13A3, ATP5MC3, ATP6V0D1, ATP6V1C1, AZI2, BACH1, BCL2A1, BCL2L1, BHLHE41, BNIP2, BRD3OS, BTG2, BZW1, C14orf119, C1orf122, C1orf174, C1orf21, C3, C3AR1, C5AR1, C5orf22, C8orf33, CAB39, CALN1, CALR, CALU, CAMSAP2, CANX, CAPG, CAPN7, CAPRIN1, CAPZA2, CASP1, CASP4, CASP8, CCDC126, CCDC69, CCDC91, CCNE2, CCNG2, CCNI, CCNYL1, CCR1, CD300A, CDC37L1, CDC40, CDC42EP3, CDC42SE2, CDC50A, CDK2AP2, CDKN1B, CEP19, CHD2, CHI3L1, CHMP2B, CHST2, CITED2, CLDND1, CLIC2, CLIC4, CLIP1, CLN3, CLN5, CMPK1, CNIH1, CNPY3, CNTNAP4, COCH, COPA, CPD, CR1, CREBL2, CREM, CSNK1A1, CSTB, CSTF2T, CTDSPL2, CTNNA1, CTSB, CTTN, CXCL2, CXCL8, DAP, DAPP1, DAZAP2, DBT, DCTN5, DENR, DHFR, DHRS7, DHX9, DIAPH2, DLX2, DNAJB1, DNAJB5, DNAJB9, DNAJC14, DNASE2, DOCK8, DPH3, DPY19L1, DRAM2, DUSP10, DYNLT2, EBF3, EFCAB12, EFNA5, EFNB2, EIF4E3, EIF5, ELF1, ELL2, EMILIN2, ENO1, EPB41, EPB41L3, EPDR1, EPHX1, EPS8, ERG28, ERGIC3, ERP44, ETS1, EVI2A, EXOC5, F11R, FAF1, FAS, FBXO28, FCAR, FCER2, FCF1, FGF13, FHL1, FKBP5, FLI1, FLOT1, FLOT2, FLT1, FNDC3B, FOS, FPGT-TNNI3K, FPR2, FTH1, FYTTD1, GAD1, GART, GAS7, GCH1, GCLC, GDA, GDE1, GFM2, GIMAP8, GNA13, GNS, GPNMB, GPR160, GPR35, GPR85, GRAMD1C, GRINA, GSPT1, GTF2I, GUCY1A2, GYG1, HACD1, HADHA, HIKESHI, HINT3, HIPK1, HMGCR, HPD, HPS1, HPSE, HSF1, HSP90AB1, HSPA13, HSPA5, HTR2B, ICAM1, IDS, IER3, IER5, IFI30, IFNAR1, IFNGR1, IKZF1, IL10RA, IL13RA1, IL27RA, IL32, IL6ST, INPP5A, IRAK1, IRF2BP2, ITGAV, ITGB1, ITGB2, ITPRIPL2, JAK1, JUN, KBTBD4, KCNAB2, KCNE3, KCTD20, KDELR2, KIN, KLF13, KLF6, KLHL12, LACC1, LACTB, LAMP1, LAPTM5, LARP4B, LGALS8, LILRA2, LIMK2, LMAN1, LMBRD1, LNPK, LPXN, LSP1, LTAP1, LY96, LYPLA1, LYSMD3, M6PR, MACROH2A1, MAD2L1, MAFB, MAGT1, MAML2, MAN2A1, MAP3K8, MAU2, MBD1, MBP, MCEMP1, MCFD2, MCM3AP, MCM4, MED20, MED31, MFN2, MFSD6, MGST1, MIA3, MICAL2, MKRN2, MMP25, MOB1A, MOSPD1, MPP7, MR1, MS4A7, MTFR1, MTMR1, MXD1, MYDGF, NAA50, NAB1, NABP1, NAV3, NCEH1, NCF4, NCOA2, NDFIP2, NDRG3, NDUFAF3, NEGR1, NEU1, NFATC3, NFIL3, NFRKB, NFS1, NFX1, NINJ1, NPL, NR1D2, NRAS, NSMAF, NUP133, NUP43, NUP58, NUS1, NXT2, OCLN, OLIG1, OPTN, ORMDL2, OSBPL11, OSGIN2, OSTM1, P2RX4, P2RX7, P4HB, PACSIN2, PALLD, PAPOLA, PCGF3, PCGF5, PCIF1, PCNP, PDIA3, PDIA4, PDIA6, PDLIM5, PECR, PEX2, PHF12, PHF19, PHLDA1, PHTF2, PICALM, PIGF, PIGX, PIK3AP1, PIP4K2A, PIP4P2, PITPNA, PLCL2, PLEKHA1, PLEKHF2, PLK4, PLP2, PLS1, PLSCR1, PLXNC1, POLDIP3, POLH, POMGNT1, POT1, POU6F1, PPARG, PPID, PPP1R11, PPP1R16B, PPP2R3C, PPP3CA, PREPL, PRKAB1, PRKAR1A, PRUNE1, PSAP, PSEN1, PSMC3, PSMD10, PSPC1, PTGER4, PTPN11, PTPN12, PUDP, PXMP2, PXN, RAB18, RAB1A, RAB23, RAB3C, RAB5A, RAB6A, RAB8B, RABEP1, RAC1, RAC2, RANBP9, RASA3, RASSF5, RBBP4, RBM14, RBM47, RBMS1, RELA, REPIN1, RGS2, RHBDD2, RHOA, RHOQ, RHOU, RIOK3, RMP64, RNF130, RNF14, RNF6, RNFT1, RPRD1A, SAMSN1, SCAMP1, SCAMP4, SCD, SCOC, SCRN3, SDF2L1, SDHC, SEC61A1, SELENOK, SENP1, SERINC1, SERPINA1, SERPINI1, SGK1, SIGLEC5, SKP1, SLC1A3, SLC1A4, SLC25A40, SLC2A11, SLC2A13, SLC2A6, SLC30A5, SLC35B1, SLC39A14, SLC39A6, SLC39A8, SLC45A4, SLC8B1, SMAD7, SMAGP, SMDT1, SMOX, SMUG1, SNAP23, SNTB1, SNX20, SNX3, SORBS3, SP1, SPAST, SPTLC1, SPTLC2, SQLE, SRPK1, SRSF1, SSX2IP, ST6GALNAC4, STIP1, STK24, STK26, STX11, STX3, STXBP1, STXBP2, SUCNR1, SUPT6H, SYPL1, TAF12, TAF1A, TAF9B, TAGAP, TAPBPL, TBC1D5, TBL1XR1, TCAIM, TCF7L2, TES, TEX19, TFRC, TGIF1, TIGAR, TIPARP, TLE2, TLR4, TM2D1, TM9SF1, TMED2, TMED5, TMEM117, TMEM132B, TMEM14B, TMEM230, TMEM50B, TMEM9B, TMX1, TNFAIP3, TNFAIP6, TNFRSF10B, TNFRSF21, TRAF4, TRAM1, TRAPPC13, TRIB2, TRIM23, TRPM4, TSC22D3, TSPAN3, TTLL7, TWSG1, TXLNA, UBE2D1, UBL7, UBXN2B, UGP2, USO1, VAMP3, VAMP4, VAV3, VIM, VMP1, VTI1B, VWA5A, WDR1, WDR48, WDR6, WWP2, XRCC5, XRN2, YIPF5, YKT6, YTHDF3, YWHAE, YWHAZ, ZBED11, ZBED8, ZC3H12C, ZCCHC10, ZDHHC4, ZEB1, ZFHX3, ZFYVE16, ZMYM6, ZNF117, ZNF148, ZNF277, ZNF664, ZNF672
Column: mmc3.xlsx-Dataset_3-Unnamed_4

Paper: PMC6153424 (part 2 of 2)
